Paper: PMC5805660
Source: Rummagene, which extracts columns of genes from supplementary tables. Genes are given as human symbols even where the study used another organism, and not in the table's order.

Column: v1.xml-Table_1-Gender
Genes (5): C6, C7, CD1A, CD2, CD4
